Source: Rummagene, which extracts columns of genes from supplementary tables. Genes are given as human symbols even where the study used another organism, and not in the table's order.

Genes (13): C2, NUCLEOLIN, PLAC8, C12orf57, TBL1XR1, C7, BBS9, C9, C4A, C6, C5, C3, SUPT20H
Column: develop-150-201710-TableS1.xlsx-Feuil1-Cluster
Caption: Click here for additional data file

Paper: PMC10753587
